Paper: PMC5081051
Source: Rummagene, which extracts columns of genes from supplementary tables. Genes are given as human symbols even where the study used another organism, and not in the table's order.

Column: supp_ddw087_SupplementaryTables_ALL.xlsx-Supplementary_Table_1-Unnamed_2
Caption: Supplementary Data
Genes (19): BMP2 BMP4 CCND2 CDH1 CTNNB1 FOXL1 FSTL5 LAMA5 LAMC1 LRIG1 MYNN NOS1 POLD3 PREX1 RHPN2 SH2B3 SMAD7 VTI1A WNK1

Column: supp_ddw087_SupplementaryTables_ALL.xlsx-Supplementary_Table_5B-Unnamed_11
Caption: Supplementary Data
Genes (7): ATXN2 FUT2 INAVA MYRF PNKD PUS10 TTL

Column: supp_ddw087_SupplementaryTables_ALL.xlsx-Supplementary_Table_6A-Unnamed_1
Caption: Supplementary Data
Genes (77): ACAD10 ADNP ALDH2 ANKZF1 ARPC2 ATG9A B3GAT3 BCAS4 BCL11A BOLL CARD8 CEBPB CFAP65 CNOT9 CNPPD1 CTDSP1 CXCR2 DDB1 DEMA1 EVX1 FADS1 FADS2 FTH1 FUT2 GPBAR1 GPR12 HIBADH HOXA1 HOXA10 HOXA13 HOXA4 HOXA5 HOXA6 HTR1D IHH KIF21B LAD1 LNX2 MARS2 MYRF NR5A2 NTN5 PDX1 PEDS1 PEDS1-UBE2V1 PIH1D1 PKP1 PLCD4 PNKD POLR1D PPP1CC RASIP1 RNF6 RUFY4 SACK1E SANBR SATB2 SCGB1A1 SH2B3 SHISA2 SHISA4 SLC11A1 SLC23A3 SPHK2 STK16 SULT2B1 SYT7 TMBIM1 TMEM116 TMEM258 TPRX1 TRAFD1 TULP2 USP37 VWCE WASF3 ZNF281
